Source: Rummagene, which extracts columns of genes from supplementary tables. Genes are given as human symbols even where the study used another organism, and not in the table's order.

Genes (20): ASCC1, CAPRIN1, DDX5, EEF1A1, FUS, IGF2BP1, IGF2BP2, IGF2BP3, NONO, P4HB, PCBP1, PCBP2, PKM, SERPINB12, TRIM29, YBX1, YBX3, YTHDF1, YTHDF2, YTHDF3
Column: 12943_2025_2442_MOESM1_ESM.pdf-3-Description

Paper: PMC12495880
